Gene lists read by software from the paper's tables and supplementary files (Rummagene). Names were converted to human gene symbols, whatever the organism studied; row order is not kept.

Genes (166): HBA1 PPARA CCND1 CCL2 MMP2 FABP3 GRB10 IFNGR1 STAT5B HBA2 FOS YWHAZ UCP2 CAPN2 TNFRSF21 PYGM MRPL2 IGFBP4 PDE11A UBE2B CCNB1 LPL SOCS4 UCP3 CXCL8 UBE2Z DUSP1 ALDH2 EGR1 IL15 DMD PIK3C3 COL3A1 MT1F SLC25A34 LIPE TSC1 NRARP HADHA ANGPT1 MYBPH SREBF1 ITGB1 ACADVL JAK2 BCKDHA GSK3B SH3RF2 TFAM CDKN1B PFKFB3 CPT2 SMAD3 SOCS6 HES5 COL4A2 GPD2 SMAD7 MYF5 IGF2 CTSL RPS6KB1 RRAD TRIM63 S100A9 TPT1 MYOD1 COL4A1 DDIT4 MYF6 HK2 FOXO3 TNF INSIG1 RHEB MT1H SLC2A4 DOK7 USP24 S100A8 HSPB8 HES2 TSC2 FARSA HEY1 GADD45B SERPINE1 SREBF2 NMRK2 HIF1A HSPA1A TIMP3 COL1A1 FLT1 HEY2 MTOR SMAD1 MSTN ANGPTL1 HBEGF MT1M SLC37A4 DDIT3 HES4 IL6R MRPS6 CXCR4 HES1 HES6 CDKN1A ACSL1 ACADL MT1X PDK4 PANX1 HES7 DDIT4L IL6 HADHB IGFBP5 PPARD MAP2K3 PFKM IL1R1 NRP1 SOCS3 SIX1 MAP4K3 HEYL GSK3A ID3 MT1G DUSP10 GADD45A BDNF ANGPT2 FBXO40 RCAN1 TEK PPARGC1A ALDH1A1 GADD45GIP1 CAST TGFBR2 HARS2 KDR HSPB2 SLC27A1 CASP3 CAT BCKDHB IRS2 HBB IRS1 GPAM PRKAG2 VEGFA CCN2 AKT1S1 MRPL57 MYC BTG2 CAPN1 GYS1 EEF2K COL1A2
Column: 1471-2164-11-659-S7.XLSX-Sheet1-Table_S7_Key_genes_involved_in_resistance_exericse_induced_transcriptional_regulation_in_male_and_female_biceps_branchii
Caption: females these genes only appeared significantly up-regulated at 4 h post exercise (Additional file **7**)  Additional file 7Table S7: Key genes involved in RE-induced transcriptional regulation in male and female biceps branchii  Click here for file

Genes (9): DUSP1 IGF1 FBXO40 KDR PFKFB3 ALDH2 PPARGC1A SMAD3 VEGFA
Column: 1471-2164-11-659-S6.DOCX-0-Gene_Symbol
Caption: family member 3, SMAD3, lipid metabolism (aldehyde dehydrogenase 2 family, ALDH2), and carbohydrate metabolism (fructose-2,**6**)  Additional file 6Table S6: Differential expression of the selected genes in exercised vs. rested muscle measured by qRT-PCR  Click here for file

Genes (10): B2M FBXO40 IGF1 KDR PPARGC1A SMAD3 PFKFB3 VEGFA ALDH2 DUSP1
Column: 1471-2164-11-659-S9.DOCX-0-Table_S8_Genes_for_qRT-_validation_and_TaqMan_assay_used
Caption: DE prior to reverse transcription. The OD 260/280 ratio of our samples ranged from 1.84~1.**9**  Additional file 9Table S8: Genes for qRT-PCR validation and TaqMan assay used  Click here for file

Paper: PMC3091777
